Paper: PMC2947986
Source: Rummagene, which extracts columns of genes from supplementary tables. Genes are given as human symbols even where the study used another organism, and not in the table's order.

Column: pgen.1001146.s005.xls-P-values-Unnamed_0; pgen.1001146.s004.xls-SNPs-Unnamed_0
Caption: high-risk differences in the study subjects (the significances of the SNPs are detailed in **Table S2**)  The statistical significance (p-value) calculated for each of the individual SNPs, depicting their degree of association with the various IMT risk classes in 2001, 2007, and with the IMT changes from 2001 to 2007.(0.08 MB XLS)  Click here for additional data file
Genes (59): ABCA1, ADRB1, ADRB2, AIRE, ALOX5AP, APOB, APOC3, ARHGAP30, CCDC170, CDH13, CFH, CFTR, CRP, CYBA, DDAH2, ESR1, ESR2, F11R, FCGR2A, FMN2, FTO, HMGCR, ICOS, IGSF1, IL10, IL18, IL1B, IL6, KCNH2, LDLR, LIN28B, LIPC, LPA, LPL, LTA, MAST4, MCM6, MIA3, MTHFD1L, NOS1AP, NOS3, NPPA, PCSK9, PON1, PREX1, PSRC1, PTPN22, SLC30A8, SMAD3, SPTBN1, STN1, TAS2R38, TBC1D7, TCF7L2, USF1, VEGFA, WNK1, WRN, WWOX

Column: pgen.1001146.s007.xls-Pathways-Gene_ID
Caption: progression and phenotypic heterogeneity is likely due to genetic alterations within multiple molecular pathways (**Table S4**)  Molecular pathways and biological processes of the genetic variants predictive of the most extreme 5% IMT change from 2001 to 2007.(0.04 MB XLS)  Click here for additional data file
Genes (18): ABCA1, ADRB2, ALOX5AP, ARHGAP30, CFTR, CYBA, ESR1, FCGR2A, FMN2, IL10, LIPC, LPL, MTHFD1L, PON1, PTPN22, TCF7L2, USF1, WNK1

Column: pgen.1001146.s008.xls-15_SNP_sets-Gene_ID
Caption: Table 3, Table 4 can be interpreted on the basis of a prior knowledge (**Table S5**)  The interpretation of the SNPs most predictive of the 15% IMT risk classes in 2001, 2007, and of its progression from 2001 to 2007.(0.04 MB XLS)  Click here for additional data file
Genes (31): ABCA1, ADRB2, ALOX5AP, APOB, CCDC170, CDH13, CRP, DDAH2, ESR1, ESR2, FCGR2A, FMN2, FTO, ICOS, IGSF1, IL10, IL18, IL1B, LPA, LTA, MAST4, NOS3, PON1, PSRC1, PTPN22, SPTBN1, TAS2R38, USF1, WNK1, WRN, WWOX
